Source: Rummagene, which extracts columns of genes from supplementary tables. Genes are given as human symbols even where the study used another organism, and not in the table's order.

Genes (8): ALOX12B, BAALC, DNAJA2, TACSTD2, PRSS12, MUC4, FZD10, PDLIM1
Column: 41598_2024_Article_62917.nxml-Table_1-Genes

Paper: PMC11139939
